Paper: PMC2954610
Source: Rummagene, which extracts columns of genes from supplementary tables. Genes are given as human symbols even where the study used another organism, and not in the table's order.

Column: v1.xml-Table_1-Unnamed_0
Genes (43): SLIT3 GNAI3 EPHA8 PAK5 RRAS2 PAK1 CXCR4 SEMA4D SRGAP1 ROBO1 EFNA5 NFATC4 GSK3B SEMA3D ROBO2 SRGAP3 KRAS SLIT2 ABL1 EPHB2 PAK4 PLXNA2 UNC5A DCC UNC5D EPHB1 SEMA5A UNC5C SEMA3A NFATC2 MRAS PPP3CA RAC2 DPYSL2 PAK3 CDC42 PAK6 FYN ROCK2 NTNG1 EPHA4 ABLIM2 SEMA3E
